Paper: PMC8616904
Source: Rummagene, which extracts columns of genes from supplementary tables. Genes are given as human symbols even where the study used another organism, and not in the table's order.

Column: 41467_2021_Article_27173.nxml--Locus_name
Caption: and difficult to interpret meaningfully, we note that a number of genes on chromosomes **1**  Candidate genes for plumage color and bill morphologyFILIP1LFSTL1TSKFZD4TYRATP8A2STARD13TYRP2IL1R1PKS15/1SFRP4
Genes (10): SFRP4 ATP8A2 DCT FZD4 TSKU FSTL1 IL1R1 TYR STARD13 FILIP1L
